Source: Rummagene, which extracts columns of genes from supplementary tables. Genes are given as human symbols even where the study used another organism, and not in the table's order.

Genes (6): CAB39L, COA1, PRKAG2, DNAH7, PLPPR1, UGCG
Column: elife-57849.nxml--Gene
Caption: found a significant association (p-value<5 * 10−8) for three haplotypes located in COA1 gene (**Table 2**)  Most significant haplotypes from each significant suggestive area emerged from the single-SNP analysisDNAH7COA1PRKAG2UGCGLPPR1.CAB39L

Paper: PMC8096429
